Gene lists read by software from the paper's tables and supplementary files (Rummagene). Names were converted to human gene symbols, whatever the organism studied; row order is not kept.

Genes (7): AREG, CDA, DCLRE1B, DVL2, E2F5, PERP, TCEAL1
Column: CAM4-14-e70934.nxml-TABLE_1-Targets

Genes (9): GEMIN5, HNRNPC, IGF2BP1, IGF2BP2, IGF2BP3, KHSRP, YTHDF1, YTHDF2, YTHDF3
Column: CAM4-14-e70934.nxml-TABLE_2-Readers

Genes (18): APLP2, B3GNT6, CELF2, DDX23, FBXO31, FZR1, GBE1, HDAC4, ID2, MYO1C, PER1, PHF10, PLK1, SMS, STRA6, TAF8, TGFB2, YAP1
Column: CAM4-14-e70934.nxml-TABLE_2-Targets

Paper: PMC12125277
